Paper: PMC11297091
Source: Rummagene, which extracts columns of genes from supplementary tables. Genes are given as human symbols even where the study used another organism, and not in the table's order.

Column: 10549_2024_Article_7362.nxml-Table_2-Gene
Genes (7): ATM BARD1 BRCA1 BRCA2 FANCD2 NBN TP53
